Source: Rummagene, which extracts columns of genes from supplementary tables. Genes are given as human symbols even where the study used another organism, and not in the table's order.

Genes (40): UCP1 ACOT13 MOGAT1 PM20D1 GPBAR1 MFN2 PERM1 GPAT3 OSTN NOCT ACADL TRMT1L ZBTB49 MFSD2A GHRL PTGS2 TMEM18 MFSD2B FASTKD1 CCDC80 ANKRD23 IRF4 NCOA1 C1QTNF12 CIDEC PRDM16 HDAC3 PPARGC1B NKX1-1 IL4 SDHA BMP8A SLC25A44 NR3C2 ADCY3 PPARG PPARGC1A FNDC3B FSHR ACOT11
Column: pone.0305544.s009.pdf-0-Unnamed_2

Genes (33): DIO2 SMDT1 GNAS SREBF1 CIDEA PNPLA3 LIPE PCK1 RETN ABHD15 AKAP10 NR1D1 ANGPTL8 MRAP SIRT6 ACSF3 METRNL INSR TRARG1 COX8C RALGAPB SLC25A14 FOXC2 ANGPTL4 LMF1 AR ARFRP1 YIPF6 FGF21 FITM2 CEBPA FGF16 TGFB1
Column: pone.0305544.s009.pdf-0-Unnamed_6

Genes (21): UGT2B17 UGT1A9 TMPRSS11D MAOA TRPV1 PMF1-BGLAP UGT1A7 UGT1A6 TRPA1 UGT1A10 UGT1A8 CACNA1H ALOX5 UGT2B15 FIP1L1 CACNA1G UGT1A3 CASP3 PMF1 UGT1A1 MITF
Column: pone.0305544.s009.pdf-1-Unnamed_0

Genes (22): GFAP GOT1 CES4A B2M KLHL27 GOT2 CASP1 CES5A MTRR NOS3 CYP1A1 CES3 CYP1B1 NOS2 PPARG CES2 CES1 CYP1A2 NOS1 ACAD10 POR GOT1L1
Column: pone.0305544.s009.pdf-1-Unnamed_2

Genes (20): AURKB NFE2L2 WNT3 CCL11 ADRA1B HGF WNT3A CDK2 WNT1 CER1 ADRA1A CYP2C19 DDC BGLAP F2 MMP9 CYP3A4 CYP2D6 ADRA1D BDKRB2
Column: pone.0305544.s009.pdf-1-Unnamed_4

Paper: PMC11361609
